Paper: PMC10703723 (part 1 of 3)
Gene lists read by software from the paper's tables and supplementary files (Rummagene). Names were converted to human gene symbols, whatever the organism studied; row order is not kept.

Column: mmc6.xlsx-LV_LOC283683vsLV_Mock-gene_id
Caption: Supplementary data 6
Genes (1997): A4GALT, AAAS, AASDHPPT, AATF, ABCA3, ABCC3, ABCE1, ABHD12, ABHD17A, ABHD5, ABLIM1, ABR, ACADS, ACER3, ACHE, ACOT1, ACOT2, ACTMAP, ACTN4, ACVR2A, ACYP2, ADAM11, ADAM15, ADAMTS7, ADAMTSL4, ADAMTSL5, ADAP1, ADAT3, ADCK2, ADCK5, ADCY5, ADGRB1, ADGRE5, ADGRL2, ADK, ADM2, ADORA1, ADRA2C, ADRB1, ADRM1, AGAP3, AGBL5, AGPAT1, AGPAT2, AGPS, AGTPBP1, AJM1, AKAP8L, AKNA, AKR1B1, AKT1S1, ALCAM, ALDH16A1, ALDH4A1, ALG3, ALKBH4, ALKBH7, ALS2CL, AMDHD2, AMIGO1, ANAPC13, ANKRD11, ANKRD13A, ANKRD13B, ANKRD9, ANKUB1, ANLN, ANXA8, AP1B1, AP1G2, AP1M2, AP2A1, AP2B1, AP3D1, AP5B1, AP5S1, APBA2, APBA3, APBB1, APC2, APEX1, APLN, APLP1, APOBEC3F, APOC1, APOOL, AQR, ARAP1, ARFGAP1, ARFGAP2, ARFRP1, ARHGAP23, ARHGAP27, ARHGAP29, ARHGAP33, ARHGAP39, ARHGAP45, ARHGDIA, ARHGDIB, ARHGEF1, ARHGEF18, ARHGEF2, ARID3A, ARID5A, ARK2N, ARL15, ARL2, ARL2BP, ARL4A, ARL5A, ARL6, ARL6IP1, ARL8A, ARMC1, ARMC7, ARPC1A, ARPP19, ARRB2, ARRDC1, ARSA, ARSK, ASIC1, ASNSD1, ASPHD1, ASPM, ASPNAT, ASPSCR1, ATAD2, ATAD3B, ATAD5, ATF3, ATF4, ATF5, ATG101, ATG4D, ATL2, ATN1, ATOSB, ATP11C, ATP13A2, ATP1A3, ATP23, ATP5F1D, ATP5MC2, ATP5MF, ATP5MJ, ATP5MK, ATP6V1A, ATP6V1F, ATP8A1, ATR, ATXN2L, AUH, AURKAIP1, AURKC, AXL, B3GAT2, B3GLCT, B3GNT7, B3GNT9, B4GALNT1, B4GALNT3, B4GALNT4, B4GALT2, B4GALT7, BACE2, BAD, BAG3, BAHCC1, BAIAP2, BATF3, BAX, BAZ1A, BBC3, BBLN, BBS5, BCAM, BCAR1, BCAT2, BCL2L1, BCL2L12, BCL3, BCL7C, BCL9, BCL9L, BCLAF1P2, BEAN1, BEX3, BGN, BHLHE40, BHLHE41, BICRA, BIN1, BIN3, BIRC2, BIRC3, BLOC1S2, BLOC1S3, BMF, BMI1, BMPR1A, BOD1, BOK, BOLA2B, BPNT2, BRD2, BRD3, BRF1, BRI3, BRIP1, BRK1, BRSK1, BTBD2, BTF3L4, BTN2A2, C11orf68, C12orf57, C13orf46, C16orf46, C17orf113, C19orf25, C19orf53, C1GALT1, C1QL1, C1S, C1orf159, C2CD4C, C6orf132, C8orf76, C8orf82, C9orf78, CA10, CA11, CA13, CACFD1, CACNA2D1, CACNB1, CACNG7, CADM4, CALM3, CAMK2N2, CAMK4, CAMSAP1, CAMSAP3, CARHSP1, CASP3, CBARP, CBX6, CC2D1A, CCDC102A, CCDC106, CCDC107, CCDC120, CCDC124, CCDC134, CCDC137, CCDC24, CCDC57, CCDC61, CCDC69, CCDC71L, CCDC85C, CCDC88B, CCDC88C, CCDC9, CCDC97, CCDC9B, CCL20, CCNC, CCNE2, CCNJ, CCR10, CCZ1, CD99, CDC34, CDC37, CDC42BPG, CDC42EP1, CDC42EP5, CDK10, CDK16, CDK18, CDK5, CDK6, CDKN1A, CDKN2A, CDR2L, CDT1, CEBPA, CEBPB, CELSR2, CENPB, CENPE, CENPK, CENPN, CENPU, CEP131, CEP135, CEP170B, CEP290, CEP350, CEP43, CEP57L1, CEP78, CEP85L, CEP97, CERCAM, CERS4, CES2, CFAP119, CFAP184, CFL1, CHAC1, CHCHD10, CHD3, CHERP, CHID1, CHLSN, CHMP2B, CHPF, CHPF2, CHRFAM7A, CHRM4, CHST2, CHST3, CHST7, CHTF18, CHTF8, CIAO2B, CIB2, CIC, CIMAP1B, CIP2A, CISD3, CITED4, CIZ1, CLASRP, CLDN15, CLIP2, CLK3, CLN6, CLPP, CLPTM1, CLSPN, CLTA, CLTB, CNN2, CNOT12, CNOT3, CNOT6, CNPPD1, CNST, COA8, COL12A1, COL16A1, COL18A1, COL1A1, COL27A1, COL4A2, COL6A2, COL7A1, COMMD2, COMMD6, COMTD1, COPS2, COPS9, CORO7, COX6A1, COX6B1, COX7C, COX8A, CPLX1, CPNE3, CPT1C, CPTP, CRAT, CRMP1, CROT, CRTC1, CRTC2, CSF1, CSF3, CSGALNACT2, CSNK1E, CSNK1G2, CSNK2B, CST3, CSTB, CTDNEP1, CTDP1, CTNNAL1, CTPS1, CTSA, CTSD, CTSZ, CTU1, CTU2, CTXN1, CUEDC2, CUL5, CYB561D2, CYB5R3, CYB5R4, CYBA, CYC1, CYLD, CYP2S1, CYYR1, DAGLA, DAPK3, DAZAP1, DBNDD1, DBNDD2, DBP, DCAF13, DCAKD, DCK, DCPS, DCTN1, DCUN1D1, DCUN1D2, DCUN1D4, DDA1, DDI2, DDIT4, DDR1, DDR2, DDRGK1, DDX23, DDX52, DDX60, DDX60L, DEAF1, DEDD2, DENND2B, DENR, DESI1, DESI2, DGAT1, DGKE, DHCR7, DHRS2, DHX34, DHX36, DHX40, DHX58, DIPK1B, DISP2, DKK1, DLGAP3, DLGAP4, DLGAP5, DLX2, DMKN, DMTN, DMWD, DNAJB14, DNAJB2, DNAJC14, DNAJC4, DNAJC9, DNASE1L1, DNASE2, DNER, DNM1, DNM1L, DNPH1, DOC2A, DOHH, DOK7, DOT1L, DPF1, DPP7, DPP8, DPY19L1, DPYD, DPYSL2, DRAP1, DRC10, DRC4, DSCC1, DTX2, DUS3L, DUSP5, DUSP9, DVL1, DVL2, DVL3, DYNC2H1, DYRK1B, DYSF, E2F7, EBI3, ECE1, ECT2, EDF1, EEF1A2, EFHB, EFNB3, EFR3B, EGFL7, EGR1, EHBP1L1, EHD1, EHD2, EIF3C, EIF3G, EIF6, ELF1, ELF3, ELK1, ELL, ELL2, ELMOD1, ELOF1, EMC10, EMC6, EMC8, EMD, EML2, EMP3, ENDOG, ENDOV, ENGASE, ENKD1, ENPP1, ENSA, EPB41L1, EPB41L5, EPHA10, EPHB3, EPHB4, EPN1, EPOP, EPS8L2, ERBB2, ERCC1, EREG, ERF, ERFE, ERFL, ERP29, ERVV-2, ESAM, ESCO1, ESRP2, ETFB, EVA1B, EVC, EVI5, EVI5L, EVPL, EYA3, F2RL1, FADS2, FADS3, FAHD2A, FAM156A, FAM171A2, FAM181B, FAM199X, FAM219A, FAM234A, FAM43A, FAM50A, FAM76B, FANCB, FANCD2, FANCM, FARSA, FASN, FAU, FBL, FBRS, FBXL16, FBXL19, FBXL7, FBXL8, FBXO10, FBXO17, FBXO27, FBXO3, FBXO41, FBXO6, FBXW12, FBXW5, FCHSD1, FCSK, FDXR, FGD1, FGF2, FGF5, FGFR1OP2, FGFR3, FGFRL1, FHL2, FHL3, FIZ1, FJX1, FKBP10, FKBP11, FKBP2, FKBP8, FKRP, FLAD1, FLNA, FLOT2, FMNL1, FN1, FNDC3A, FOSL1, FOXC2, FOXD1, FOXD2, FOXD4, FOXK2, FOXL1, FOXM1, FOXO6, FOXP4, FRMD8, FRS2, FSCN1, FTH1, FURIN, FUS, FXR2, FXYD5, G2E3, G6PC3, GAA, GAL, GALK1, GALNT7, GAMT, GAS2L1, GATAD2A, GATD1, GCFC2, GCLM, GDF11, GDF15, GEN1, GET4, GFER, GGA1, GGH, GGN, GGT7, GIGYF1, GIPC1, GJA1, GLI2, GLI4, GLIPR1, GLIS2, GLMN, GLRX3, GLS, GMIP, GMNC, GNA13, GNB2, GNB3, GNB4, GNG5, GNRH2, GOLT1B, GPAA1, GPANK1, GPATCH4, GPC1, GPD1L, GPN3, GPR137, GPRC5C, GPSM1, GRAMD1A, GREB1, GRHPR, GRIN2C, GRIN2D, GRINA, GRIPAP1, GSK3A, GTF2A2, GTF2F1, GUSB, H1-10, H2AJ, HABP4, HACD4, HACL2, HAGHL, HAUS3, HCFC1R1, HCFC2, HCN2, HDAC10, HDAC5, HDAC7, HDGFL2, HELLS, HELZ2, HERC3, HERC4, HERC5, HES4, HES6, HEXIM1, HGH1, HGS, HIBCH, HIC2, HIGD1A, HIGD2A, HILPDA, HIP1R, HIRIP3, HMBS, HMG20B, HMGA1, HMOX1, HMOX2, HNRNPAB, HNRNPH3, HNRNPUL1, HOOK3, HOXA4, HOXB2, HOXB3, HOXB4, HOXC10, HOXC4, HOXC8, HOXC9, HOXD1, HOXD11, HOXD9, HPS6, HRH1, HS1BP3, HSD17B11, HSD17B14, HSF1, HSF2, HSPA14, HSPA1A, HSPA1B, HSPB1, HSPBP1, HTR7, HYAL2, ICAM1, ICE2, IER2, IER3IP1, IER5, IER5L, IFIH1, IFIT1, IFITM3, IFT140, IFT46, IGFALS, IGFBP4, IGFBP7, IK, IL17RC, IL1A, IL27RA, IL31RA, IL6ST, ILRUN, IMPA1, IMPA2, INAFM1, INAVA, INF2, ING4, INHBB, INO80E, IPMK, IPO5, IQCJ-SCHIP1, IRAK1, IRF2BP1, IRF2BPL, IRF3, IRS1, IRX3, ISOC1, ITGA2, ITGA3, ITGB4, ITPKC, ITPR2, ITPR3, JAG2, JAZF1, JDP2, JKAMP, JOSD2, JUNB, JUND, JUP, KAT2A, KAT5, KATNAL1, KATNBL1, KAZALD1, KCNAB2, KCND2, KCNH3, KCNK6, KCNN4, KCTD11, KCTD17, KCTD9, KDM3A, KDM6B, KHDRBS3, KHSRP, KIAA0930, KIAA1217, KIF14, KIF18A, KIF20B, KIF26B, KIF4B, KIF7, KIFC2, KIFC3, KIRREL2, KISS1R, KITLG, KLC2, KLC3, KLF13, KLF16, KLF2, KLF4, KLHDC8B, KLHL30, KMT2B, KMT2D, KMT5C, KNL1, KNTC1, KRAS, KREMEN2, KRI1, KRIT1, KRT80, KXD1, LAGE3, LAMA5, LAMB2, LASP1, LBX1, LCN2, LCORL, LCP1, LDB1, LDHA, LDHB, LDLR, LEMD2, LENG1, LENG8, LGALS3, LIF, LIFR, LIMD2, LIME1, LIMK1, LIN7C, LIPA, LIPE, LITAF, LMAN2, LMF1, LMF2, LMNA, LMTK3, LOC102724023, LOC102724560, LOC102724594, LOC112694756, LOC122513141, LOC728743, LONP1, LOXL4, LPIN3, LRATD2, LRFN3, LRFN4, LRP10, LRP3, LRP5, LRPPRC, LRRC20, LRRC23, LRRC57, LRRN4, LSM10, LSM7, LSR, LSS, LTB, LTBP3, LTBP4, LY6K, LYPLA2, LZTR1, LZTS2, MACROD1, MADCAM1, MAF1, MAFF, MAFK, MAGI2, MAGOH, MALL, MALT1, MANEAL, MAOA, MAP1LC3A, MAP1S, MAP2K2, MAP2K7, MAP3K10, MAP3K11, MAP3K2, MAP3K6, MAP7D1, MAPK3, MAPK8, MAPK8IP1, MAPK8IP2, MAPK8IP3, MAPT, MARCHF1, MARCHF4, MARK4, MATN1, MATR3, MAVS, MAZ, MBD6, MBOAT2, MBOAT7, MCAT, MCCC2, MCOLN1, MCRIP1, MCRIP2, MDH1, MDK, MEA1, MED15, MED22, MED25, MEF2D, MEGF6, MEGF8, MEIS3, MELTF, MEN1, METRN, METRNL, MEX3A, MEX3D, MFSD1, MFSD12, MGAT3, MGAT4B, MGRN1, MICAL1, MICALL2, MICOS13, MIDEAS, MIDN, MIIP, MINK1, MIS18BP1, MISP, MKNK2, MKS1, MLLT1, MLLT6, MLST8, MMAB, MMACHC, MME, MN1, MNMIP1, MNT, MNX1, MOB2, MOB3A, MOCS2, MOGS, MORN1, MOSPD3, MPC1, MPG, MPZL1, MRC2, MRFAP1L1, MRM1, MROH6, MRPL12, MRPL19, MRPL24, MRPL28, MRPL4, MRPL42, MRPL55, MRPS12, MRPS34, MRPS5, MRPS6, MRTFA, MST1R, MSX1, MT2A, MTA1, MTREX, MTSS2, MUS81, MVD, MVK, MXD3, MYADM, MYBL1, MYC, MYDGF, MYEOV, MYG1, MYH9, MYL6B, MYL9, MYNN, MYO1B, MYPOP, MYSM1, MZF1, MZT2B, N4BP3, NAA10, NAA15, NAA16, NAA60, NAA80, NAB2, NACC1, NACC2, NAP1L1, NAPRT, NAT14, NBEA, NBEAL2, NBN, NCAPG, NCDN, NCEH1, NCF1, NCKAP5L, NCLN, NCOR2, NDC1, NDOR1, NDRG2, NDUFA1, NDUFA3, NDUFAF4, NDUFAF8, NDUFB10, NDUFC1, NDUFS7, NECTIN2, NEDD1, NEDD4, NEDD8, NEK7, NELFA, NEXN, NFATC2, NFE2L1, NFIC, NFIX, NFKBIB, NHERF2, NHP2, NHSL3, NIBAN2, NINJ1, NIPSNAP2, NKD2, NKIRAS2, NLRX1, NME2, NME3, NME4, NOG, NOP10, NOP14, NOP53, NOSIP, NPAS1, NPC2, NPIPB13, NPRL3, NQO1, NR1D1, NR1H2, NR4A1, NRG2, NRIP1, NSDHL, NSFL1C, NSMF, NT5C, NT5M, NTN4, NTSR1, NUBP2, NUCB1, NUDC, NUDT1, NUDT16, NUDT22, NUDT3, NUDT8, NUMBL, NUP155, NUP214, NXN, NXPH4, NYAP1, OAS2, OAT, OBSCN, OBSL1, ODR4, OGFR, OLR1, OPLAH, OPN3, ORAI2, OSBPL5, OSBPL8, OSCAR, OSGIN1, OST4, OTUD5, OTULIN, OXR1, P2RX4, P3H2, P3H3, PABPN1, PACSIN3, PADI2, PAF1, PAK4, PALD1, PALM, PANX2, PAQR4, PAQR6, PAQR7, PARD6A, PATZ1, PAX2, PAX6, PCBP1, PCBP2, PCBP4, PCDH1, PCGF2, PCGF5, PCK2, PCSK1N, PCSK4, PCYT2, PDAP1, PDCD6IP, PDCD7, PDGFB, PDGFC, PDLIM7, PDXK, PDXP, PDZK1IP1, PEA15, PEG10, PERM1, PFDN4, PFDN6, PFKL, PFN1, PGAP6, PGGHG, PGK1, PGLS, PGM5, PGPEP1, PHF21B, PHLDA2, PHLDA3, PHLDB1, PHLDB3, PHLPP2, PHRF1, PIAS4, PIDD1, PIERCE1, PIGK, PIGQ, PIGT, PILRB, PIN4, PINX1, PIP5K1C, PITHD1, PITPNM1, PITX1, PKD1, PKMYT1, PKN1, PKN2, PKN3, PKP3, PLA2G4A, PLCB3, PLCB4, PLCD3, PLCXD3, PLD3, PLD6, PLEC, PLEKHB1, PLEKHF1, PLEKHF2, PLEKHG2, PLEKHG5, PLEKHH3, PLEKHJ1, PLEKHM1, PLEKHN1, PLOD2, PLOD3, PLPPR3, PLS3, PLXND1, PMAIP1, PML, PMS1, PNKP, PNMA1, PNPLA2, POGLUT1, POLD2, POLE2, POLM, POLR1F, POLR2E, POLR2F, POLR2J, POLR2L, POM121, POM121C, POU6F1, PPAT, PPDPF, PPFIA3, PPP1R12A, PPP1R12C, PPP1R13L, PPP1R14B, PPP1R15A, PPP1R18, PPP1R21, PPP1R26, PPP1R35, PPP1R37, PPP1R3C, PPP1R9B, PPP2CA, PPP2R1B, PPP2R3A, PPP2R3B, PPP4C, PPP4R2, PPP4R4, PPP5C, PPP6R1, PRAG1, PRCC, PRDX5, PRELID1, PREX1, PRICKLE3, PRKAA1, PRKACA, PRKAR1B, PRKAR2B, PRKCSH, PRKCZ, PRKD2, PRKRIP1, PRMT2IP, PROB1, PROSER2, PRPF40B, PRR12, PRR16, PRR22, PRR7, PRRC2A, PRRG4, PRRT3, PRXL2B, PSENEN, PSMA3, PSMB10, PSMD3, PSMD4, PSME1, PSMF1, PSPC1, PTBP1, PTBP3, PTCD3, PTGER1, PTGES2, PTK6, PTMS, PTOV1, PTP4A3, PTPA, PTPN13, PTPN18, PTPN23, PTPRH, PTPRU, PTRHD1, PUS7, PUS7L, PWWP2B, PXDC1, PXDN, PYCR1, PYCR3, QSER1, R3HCC1, R3HCC1L, R3HDM4, RAB11B, RAB11FIP2, RAB11FIP3, RAB11FIP4, RAB13, RAB35, RAB3IL1, RAB40C, RAB5IF, RABEP2, RABL2B, RABL3, RABL6, RAC3, RAF1, RAI1, RALGAPA1, RALGDS, RALY, RAP1A, RAP1GAP2, RAP2A, RAPGEF1, RAPGEF3, RARA, RASA3, RASGRP2, RASSF8, RAVER1, RBBP9, RBCK1, RBM10, RBM14, RBM15B, RBM19, RBM27, RBM38, RBM42, RBPMS2, RBX1, RCBTB2, RECQL4, REEP2, REEP6, RELB, RELCH, REPIN1, RERE, REX1BD, REXO1, RFNG, RFX2, RFXANK, RGL2, RGP1, RGPD3, RGPD6, RGS19, RHBDD3, RHOC, RHOD, RHOF, RHPN1, RIDA, RIF1, RILP, RILPL1, RIMOC1, RIN1, RING1, RIOX1, RIPOR1, RLF, RMI1, RNASEK, RNF126, RNF144B, RNF166, RNF167, RNF182, RNF187, RNF2, RNF208, RNF215, RNF216, RNF220, RNF25, RNF31, RNF44, RNH1, RNPEPL1, ROGDI, RPL11, RPL22, RPL22L1, RPL26, RPL27, RPL27A, RPL28, RPL32, RPL36, RPL36AL, RPL41, RPL8, RPP30, RPP38, RPP40, RPS11, RPS13, RPS15, RPS19BP1, RPS21, RPS25, RPS26, RPS28, RPS29, RPS6KA3, RRAS, RRBP1, RSPRY1, RTN4R, RTN4RL2, RUSC2, RUSF1, RUVBL2, RXRA, RYR2, S100A11, S100A2, S100A3, S100A6, S100PBP, SACK1A, SACK1H, SAFB, SAFB2, SAMD1, SAMD10, SAMD8, SAP30, SAPCD2, SBK1, SBNO2, SCAF1, SCAMP4, SCAND1, SCARA3, SCARA5, SCARB1, SCN9A, SCRIB, SCX, SCYL1, SCYL2, SDC3, SDF2L1, SDF4, SEL1L3, SELENOF, SELENOW, SEM1, SEMA3B, SEMA3F, SEMA6A, SEMA6B, SENP3, SEPTIN10, SEPTIN2, SEPTIN5, SEPTIN9, SERF2, SERINC2, SERPINH1, SESN2, SETD1A, SF3A2, SF3B4, SFN, SFPQ, SFT2D2, SGMS2, SGO2, SGSH, SGTA, SH2B1, SH3BGRL, SH3BP1, SH3GL1, SH3GLB1, SH3GLB2, SH3PXD2B, SHANK1, SHARPIN, SHB, SHBG, SHC1, SHC2, SHISA4, SHROOM1, SHROOM3, SHTN1, SIDT2, SIGIRR, SIGLEC15, SIKE1, SIL1, SIM2, SIPA1, SIPA1L3, SIRT6, SIX5, SKA1, SKA2, SKOR1, SKP2, SLC12A7, SLC12A9, SLC16A13, SLC16A7, SLC19A1, SLC1A5, SLC25A1, SLC25A10, SLC25A22, SLC25A25, SLC25A29, SLC25A6, SLC29A4, SLC2A1, SLC2A13, SLC2A3, SLC2A4RG, SLC2A6, SLC35D1, SLC35H1, SLC36A4, SLC38A10, SLC38A5, SLC38A7, SLC39A10, SLC39A3, SLC43A1, SLC43A2, SLC44A1, SLC48A1, SLC67A1, SLC6A8, SLC6A9, SLC7A5, SLC8B1, SLC9A6, SLC9A8, SLF1, SLIRP, SLX9, SMAD7, SMARCA4, SMARCC2, SMARCD2, SMARCD3, SMC4, SMC5, SMC6, SMIM11, SMO, SMPD1, SMYD3, SNAPC2, SNAPC4, SNRNP35, SNRNP48, SNRNP70, SNRPA, SNRPC, SNTA1, SNX16, SNX21, SNX33, SNX4, SNX6, SNX8, SOCS1, SORBS3, SOX12, SOX18, SP2, SPAST, SPATA25, SPATA9, SPATC1, SPCS3, SPDL1, SPHK2, SPINDOC, SPNS2, SPOCK1, SPPL2A, SPPL2B, SPRED3, SPRN, SPSB2, SPSB3, SPTBN2, SRC, SREBF1, SREK1IP1, SRF, SRPRA, SRPX2, SRRT, SRSF1, SRSF3, SRXN1, SS18L2, SSBP4, SSH3, SSNA1, SSX2IP, STAG1, STC2, STIMATE, STK11, STK17A, STK17B, STK25, STMN3, STRN3, STRN4, STUB1, STX4, STXBP3, STXBP5L, STYX, SUB1, SUCLA2, SUCO, SUGP1, SUPT5H, SURF2, SURF4, SURF6, SUZ12, SYDE1, SYMPK, SYNGR2, SYNPO, SYT16, SYTL1, SZRD1, TACO1, TAF10, TAF12, TAFAZZIN, TAGLN, TAOK2, TARBP2, TAX1BP3, TBC1D10A, TBC1D15, TBC1D16, TBC1D2, TBKBP1, TBX2, TCEAL3, TCF3, TCF7L1, TCIRG1, TEAD2, TEKTIP1, TENT2, TESK1, TFPT, TGFB1, TGFB1I1, TGFBI, THAP7, TICAM1, TIMM13, TIMM17B, TJP2, TLCD2, TLE2, TLE3, TLE5, TMBIM4, TMC6, TMEFF1, TMEM102, TMEM106B, TMEM109, TMEM11, TMEM115, TMEM129, TMEM141, TMEM147, TMEM161A, TMEM170A, TMEM175, TMEM184A, TMEM184B, TMEM200B, TMEM250, TMEM256, TMEM259, TMEM38B, TMEM54, TMEM64, TMF1, TMSB10, TMTC3, TMUB1, TMX3, TNC, TNFAIP2, TNFAIP3, TNFAIP6, TNFRSF12A, TNFRSF14, TNFRSF19, TNFSF12, TNFSF18, TNFSF9, TNK1, TNK2, TNNT1, TNPO1, TNRC18, TNS2, TOMM40, TONSL, TOP1MT, TOP2A, TOR4A, TOX2, TP53I11, TP53INP2, TPGS1, TPM2, TPRA1, TPRN, TRABD, TRAF4, TRAF6, TRAPPC14, TRAPPC2L, TRIB3, TRIM11, TRIM26, TRIM28, TRIM36, TRIM41, TRIM56, TRIM7, TRIP10, TRIP6, TRIR, TRMT112, TRMT61A, TRNP1, TRPM4, TSC22D4, TSKU, TSLIG3C, TSNARE1, TSPAN1, TSPAN18, TSPAN4, TSPYL2, TSSC4, TTC13, TTC31, TTC9C, TTLL12, TTYH3, TUBB4B, TUBG1, TWF1, TWF2, TWSG1, TXNDC5, TXNRD2, TYMP, TYW1B, U2AF2, UBA52, UBALD1, UBALD2, UBE2D1, UBE2F, UBE2M, UBN2, UBTD1, UBTF, UBXN7, UEVLD, UGGT2, UGT8, ULK1, ULK3, UMAD1, UNC13D, UNC5A, UPK1A, UPP1, UQCC3, UQCR10, UQCRB, UQCRQ, URM1, USF2, USP1, USP45, USP49, USPL1, UTP20, VAMP2, VAMP3, VAMP4, VAMP7, VASP, VBP1, VDR, VEGFA, VEGFB, VEGFC, VGLL3, VGLL4, VKORC1, VMA21, VPS13B, VPS18, VPS51, VPS72, VSTM1, VWA1, WASHC4, WBP2, WDR18, WDR25, WDR36, WDR62, WDR74, WDR81, WDR90, WFS1, WHRN, WIZ, WNK2, WNK3, WNK4, WNT10B, WNT7A, WNT7B, WTIP, WWP1, XRCC1, XYLT2, YAF2, YBX1, YDJC, YEATS4, YIF1B, YJU2, ZBED5, ZBTB11, ZBTB4, ZBTB47, ZBTB7A, ZBTB7B, ZC3H12A, ZC3H18, ZC3H3, ZC3H4, ZC3H7B, ZDHHC12, ZDHHC17, ZDHHC18, ZDHHC24, ZER1, ZFP36, ZFP64, ZFPL1, ZFPM1, ZFTRAF1, ZGRF1, ZMPSTE24, ZNF107, ZNF142, ZNF205, ZNF219, ZNF221, ZNF254, ZNF280C, ZNF280D, ZNF282, ZNF292, ZNF296, ZNF316, ZNF319, ZNF358, ZNF384, ZNF385A, ZNF414, ZNF428, ZNF430, ZNF444, ZNF469, ZNF483, ZNF503, ZNF512B, ZNF513, ZNF524, ZNF547, ZNF574, ZNF579, ZNF581, ZNF598, ZNF607, ZNF626, ZNF628, ZNF629, ZNF639, ZNF646, ZNF654, ZNF700, ZNF703, ZNF710, ZNF714, ZNF746, ZNF768, ZNF777, ZNF837, ZNF865, ZNHIT2, ZNRD2, ZSWIM9, ZYX
